Source: Rummagene, which extracts columns of genes from supplementary tables. Genes are given as human symbols even where the study used another organism, and not in the table's order.

Genes (37): ERBB3, ABL1, HRAS, NEDD4L, HDAC7, RIN1, HCK, GRB2, PLCG1, ABI1, TPD52L1, MED28, CTTN, PSMA7, NCK1, OIP5, MAP3K10, NEDD4, FYN, FBXO38, ABL2, SRC, CAT, ABI2, DOK1, TRIP10, ERBB2, ERBB4, ONECUT1, BCL6, CRK, SORBS2, EGFR, PIK3R1, JAK1, COXFA4L3, EPHB2
Column: 10549_2019_5380_MOESM2_ESM.xlsx-node_table-Unnamed_1
Caption: Supplementary material 2 (XLSX 53 kb) Suppl. Table S1. Molecular subtypes of TNBC cell lines. Suppl. Table S2. Node table in protein-protein interactions of AEE788 potential targets

Genes (54): APOA1, PNPLA3, CLIP3, ABCG8, CDC37, VIM, TCL1A, MAPK8, ESR1, MAP3K5, SKI, AKT2, CMC4, APOB, NAMPT, ZFP36L1, PHLPP2, POFUT1, PHLPP1, PDK1, POLR1B, APPL1, APP, SETDB1, SORBS2, PLEKHO1, UBC, PRKCZ, MYO5A, CCL14, GSK3B, PRKDC, TTC3, MTCP1, STEAP4, TMED2, SIK2, SPRR2A, CTNNB1, KHSRP, CASP3, CHEK1, GRK5, SH3RF1, TCL1B, XIAP, HSP90AB1, FSHR, CHUK, HSP90AA1, MYOD1, MAPKAPK2, CDKN1A, SNX27
Column: 10549_2019_5380_MOESM2_ESM.xlsx-node_table-Unnamed_7
Caption: Supplementary material 2 (XLSX 53 kb) Suppl. Table S1. Molecular subtypes of TNBC cell lines. Suppl. Table S2. Node table in protein-protein interactions of AEE788 potential targets

Genes (67): POLR2B, GTF2H3, ANXA2, CDK6, HSP90AB1, CDK2, HDAC2, AR, CDK9, CCNH, MBP, CDK5, GTF2E1, ARRB2, GTF2H1, TP53, VDR, CUX1, MNAT1, HNRNPD, HDAC7, HSD17B4, MTA1, CDK7, SMAD1, UVSSA, CCNA2, CDK19, MASP1, TCEA1, HNRNPU, E2F1, POLR2A, GTF2H4, BRCA1, HSP90AA1, RARA, CCAR2, ERCC3, ERCC2, SUPT5H, CCT2, ESR1, CDC37, MED21, RUVBL2, GTF2E2, A2M, PRKCI, MCM7, ATP2B4, HLA-DQA1, ERCC5, CDK4, CDK1, CCNB1, H1-1, CTDP1, THRA, SRPK2, UBE2D1, APP, SRPK1, GTF2H2, TAF7, UBC, GTF2H5
Column: 10549_2019_5380_MOESM2_ESM.xlsx-node_table-Unnamed_13
Caption: Supplementary material 2 (XLSX 53 kb) Suppl. Table S1. Molecular subtypes of TNBC cell lines. Suppl. Table S2. Node table in protein-protein interactions of AEE788 potential targets

Genes (9): SRPK1, SRRM2, RNF181, CLK4, CLASRP, UBL5, JMJD6, EGR1, AHCYL2
Column: 10549_2019_5380_MOESM2_ESM.xlsx-node_table-Unnamed_19
Caption: Supplementary material 2 (XLSX 53 kb) Suppl. Table S1. Molecular subtypes of TNBC cell lines. Suppl. Table S2. Node table in protein-protein interactions of AEE788 potential targets

Genes (391): S100A7, PRKCA, DUSP3, LRSAM1, HBEGF, MNMIP1, NCAM1, PPP2R3A, HNRNPH1, PTK2, PLD2, MET, SGSM2, FER, SHC1, SHC2, PDCD6IP, RAP1GDS1, PPP5C, TXN, PSMA7, SELENOP, APBB1, SOS2, CSK, DOCK4, MPV17, MGARP, BMX, KRT17, DNAJA3, ANXA1, AHNAK, MAPK8IP1, FOS, SH3GL2, EPHB4, AR, HEXIM1, PXN, APBB2, IRS4, ERBB2, PIN4, EPN1, RNF115, NDFIP1, ANKS1B, KPNB1, SFN, PTGDS, SYK, RASA1, HSP90B1, PTPN12, PRDX1, SNAP25, EGFR, PIK3R2, PIK3C2A, CASP3, GSN, TRIM29, COL9A3, MDH1, PLCH1, PTPN11, MATR3, CDK1, STAT1, ZFYVE28, NCK1, INPPL1, ABL2, OLFM1, SLC25A5, EEF1G, FN1, NRG1, KCTD7, YAP1, CLTA, MOB4, EIF2B3, IQGAP1, PTPRB, CD44, SOCS3, DNAJA2, CCND1, EPS8, FES, CSRP1, KPNA1, ARF6, SOCS1, IRS2, HSP90AA1, JAK2, GAB2, AREG, CD82, CDC37, UBC, NFKB1, ATP1B1, CTNNB1, CBLC, GRB2, HSPD1, TRAF2, SPINDOC, SH2B3, LGALS3, RPS27A, H1-4, PDK3, BCLAF1, LYN, PTPN1, TUBA4A, SH3BGRL, SP1, PTPRC, TLR4, MAPK14, PCNA, VAV1, ARPC5, STAM2, BCAR1, ANKS1A, CBLB, UBB, CALU, RBM41, SOCS5, PRKCB, PLCG2, RAB3A, DOK4, FASTKD4, DCN, TOM1L1, TPT1, SNX6, CAV3, EGF, NDFIP2, NCK2, PSMD4, HDAC6, GAB1, HOXC10, DNAJC4, SH2D3A, BAG1, FKBP8, SH2D1A, CMTM8, CAVIN1, MAST1, ABL1, KRT5, MEGF6, CLNK, EEF1A1, SEC61B, SNX2, ESR1, EPS15, AIP, HGS, RAB7A, KRT6A, SYN1, CALM3, SCAMP3, HDAC2, BTC, VAPA, CSE1L, ERRFI1, SLC25A3, APPL1, LGALS1, SH2D2A, RGS16, CCN2, HSPA5, PNPLA2, CISH, AHSA1, RIPK1, SLC9D1, CNTN2, CD2AP, IGF1R, RABGEF1, CAMLG, ATXN2, PRKACA, CAV1, BLK, CASP7, AP2A1, PIK3C2B, OTUD7B, RIOK1, AKAP12, CYTH2, VAV2, SORBS2, STAT5B, JAK1, USP8, SOS1, GRK2, PRCC, ATP5F1C, ANKRD13A, PKP2, WAS, CTNNA1, TUBB, TLR2, ALDOA, GABARAPL2, CHMP4A, CASP1, RIN1, MUC1, EMD, CTNND1, H3C10, TP53, CKAP4, ANKRD13D, TNK2, CBL, YWHAZ, CDCP1, SNX1, XPOT, DNAJA1, HSPB1, SH3KBP1, FAH, TNS4, TPI1, MAP4K1, RIN2, DOK6, S100A9, NUMBL, HTT, PLSCR1, PTPN23, DYNC1H1, SLC3A2, CAV2, FKBP4, UROD, LRRC59, ROS1, CDC25A, HNRNPF, APBB3, TGFA, SHC3, H2AX, SPRY2, ERBB3, TPM1, ZAP70, GOT1, LRIG1, RNF126, KCTD9, CRKL, NDN, ITGB4, DOK5, UBASH3A, PRKAR1B, USP2, HSPA1A, PAK1, ANKRD13B, SNRPD2, JUP, HNRNPK, S100A11, SH2B1, NOS2, YWHAQ, PIK3R3, UBASH3B, CD59, EGR1, CCDC50, ARF4, MAP1LC3A, ADRM1, CEBPB, CEND1, DOK2, CLTCL1, DCTN2, TLN1, SPCS2, HSPA8, RUSC2, UBE2V2, PTPN6, CIMAP1D, GAPDH, CRK, APBA3, ICAM1, NEDD8, PICALM, YES1, DDX60, STIP1, ATIC, SEC13, SEC61A1, MYCBP, CDH1, KRT14, EPHA2, PLCG1, STAT3, SH3BGRL3, MAPK8IP2, SMURF2, TAB1, BCAR3, PTPRJ, GRB10, PTK6, HSP90AB1, SPARCL1, SLC5A1, PTK2B, RXRA, SOCS4, ERBB4, ACTA2, STAT5A, STUB1, FHL2, GRB14, PEX19, MAP3K12, SNX4, SRC, YWHAE, AP2M1, GPM6B, CFL1, ROR1, NUMB, PDGFRB, TRPV1, HSPA9, ALCAM, HCK, ATP5F1B, EFNB1, TJP1, TUBA1A, IRS1, ATP1A1, RBM10, VAV3, SLA, HCFC1, ATP2A2, CBR1, UCHL1, PIK3R1, ATXN10, KRT1, PRKAR1A, NEDD4, THRB, EREG, OAZ1, HSPA4
Column: 10549_2019_5380_MOESM2_ESM.xlsx-node_table-Unnamed_25
Caption: Supplementary material 2 (XLSX 53 kb) Suppl. Table S1. Molecular subtypes of TNBC cell lines. Suppl. Table S2. Node table in protein-protein interactions of AEE788 potential targets

Genes (33): ZFP36L1, LIMK1, PINX1, EGF, MAPK14, MAPK1, MAPKAPK5, PHC2, MAPK3, CDC25A, SHC1, SMNDC1, CDC25B, CUL3, MAPKAPK2, HSPB1, PARN, AKT2, CHEK1, HSF1, HNRNPA0, MAPK11, ESR1, CSNK2B, ETV1, AKT1, ARPC5, YWHAZ, ALOX5, PABPC1, COPS5, ELAVL1, LYAR
Column: 10549_2019_5380_MOESM2_ESM.xlsx-node_table-Unnamed_31
Caption: Supplementary material 2 (XLSX 53 kb) Suppl. Table S1. Molecular subtypes of TNBC cell lines. Suppl. Table S2. Node table in protein-protein interactions of AEE788 potential targets

Genes (75): PDCD6IP, GRK2, PTPN1, UBC, KRTAP4-12, PTPRG, PTPN6, PTPRJ, IRF8, PIK3R2, VAV2, GRB10, PTPN12, PTPRC, ATP6V0C, PIK3R1, EIF2AK2, TNK2, PTPRK, ITGB3, S1PR1, HSP90AA1, SHB, SNX4, EPHB1, RPS27A, GRB2, NHERF2, HSP90AB1, CAV3, LRP6, NCK1, STAT1, NCK2, ERRFI1, SHC1, YES1, PDGFRA, FYN, PLCG1, CBL, PTPRO, SNX1, SNX2, EGFR, ETV6, RASA1, CRKL, PTPRE, PTEN, GRB14, NEDD4, SH3KBP1, CRK, PDGFRB, MFGE8, PIK3C2B, CAV1, VAV1, PIK3R3, STAT5A, SH2B2, GRB7, VAV3, PDGFB, COPA, PTPRR, PTPRB, NHERF1, SOCS1, RAF1, PTPN11, PTPN22, SLA, SRC
Column: 10549_2019_5380_MOESM2_ESM.xlsx-node_table-Unnamed_37
Caption: Supplementary material 2 (XLSX 53 kb) Suppl. Table S1. Molecular subtypes of TNBC cell lines. Suppl. Table S2. Node table in protein-protein interactions of AEE788 potential targets

Genes (38): GSTK1, CSNK2B, CSE1L, SMS, MASP1, DFFA, HSPA8, EIF3C, UBC, CREBBP, PDPK1, RPS6KA1, MCC, H2AX, NFATC1, YBX1, MAPK1, MAPK14, ATP5PF, NEDD4, METTL1, HSP90AB1, TRAF2, GDA, NPEPPS, MAPK3, RASAL1, NHERF1, BARX1, RPS6KA3, HSP90AA1, NAPRT, PEA15, PLD1, MAPT, NFKBIA, ESR1, TGM2
Column: 10549_2019_5380_MOESM2_ESM.xlsx-node_table-Unnamed_43
Caption: Supplementary material 2 (XLSX 53 kb) Suppl. Table S1. Molecular subtypes of TNBC cell lines. Suppl. Table S2. Node table in protein-protein interactions of AEE788 potential targets

Genes (39): CENPB, FBN3, RBPJ, SPTBN4, HSP90AA1, CDC37, LMO4, HSP90AB1, SLC9A1, MBP, ZNF746, ADIRF, CEBPZ, ERG28, SYNE4, ZNF227, DNMT1, NR4A1, MICAL1, FZD5, MAPK3, DNAJC13, MED24, DHX34, UBC, RPLP1, RXRA, MASP1, MPP1, UBE2I, SAP30BP, CLEC3B, APP, HNF4A, UFM1, UBAC1, NFYA, PQBP1, RPS6KA6
Column: 10549_2019_5380_MOESM2_ESM.xlsx-node_table-Unnamed_49
Caption: Supplementary material 2 (XLSX 53 kb) Suppl. Table S1. Molecular subtypes of TNBC cell lines. Suppl. Table S2. Node table in protein-protein interactions of AEE788 potential targets

Genes (57): MAPT, LYN, RPTOR, SYK, MXD1, POLDIP3, CLEC3B, ELAVL1, XPO1, TRAF4, GLI1, DPPA4, MDM2, CSNK2B, COASY, HSP90AB1, CSNK2A1, EIF3H, PLD2, RBX1, EEF2K, CDC42, MAPKAP1, AKT1, HSP90AA1, STAT1, PDK1, UBC, RPS6KB1, TERT, EIF3C, PDCD4, SRC, EIF3B, NEDD4, MLST8, RICTOR, RPS6, EIF4E, URI1, MAPK8, PPP2R2A, ACTA1, PDPK1, APP, IRS1, EP300, KIR3DL1, PRKCZ, KAT2B, NFATC1, PPP2R2B, EIF3F, NCBP1, BTK, MTOR, SQSTM1
Column: 10549_2019_5380_MOESM2_ESM.xlsx-node_table-Unnamed_55
Caption: Supplementary material 2 (XLSX 53 kb) Suppl. Table S1. Molecular subtypes of TNBC cell lines. Suppl. Table S2. Node table in protein-protein interactions of AEE788 potential targets

Genes (39): NCK1, SRC, CDH5, SHC2, VEGFD, IQGAP1, ACP1, STAT3, SHC1, SP4, VEGFA, SP3, EPN1, BTRC, PLCG1, PTPN6, RASA1, UBC, MET, COL18A1, GRB2, CBL, SHB, PLXNA1, AIMP2, VEGFC, ANXA5, CSNK1D, STAT1, CUL1, CRK, FLT4, FLT1, NRP1, KDR, SP1, FYN, GRB10, FBXW11
Column: 10549_2019_5380_MOESM2_ESM.xlsx-node_table-Unnamed_67
Caption: Supplementary material 2 (XLSX 53 kb) Suppl. Table S1. Molecular subtypes of TNBC cell lines. Suppl. Table S2. Node table in protein-protein interactions of AEE788 potential targets

Genes (12): GRB2, ATF7IP, SHC1, HSP90AA1, ITGB1, KDR, IKBKG, NEDD4, FLT4, VEGFD, HSP90AB1, VEGFC
Column: 10549_2019_5380_MOESM2_ESM.xlsx-node_table-Unnamed_73
Caption: Supplementary material 2 (XLSX 53 kb) Suppl. Table S1. Molecular subtypes of TNBC cell lines. Suppl. Table S2. Node table in protein-protein interactions of AEE788 potential targets

Genes (676): BTC, EIF2AK2, APOB, HTT, TNS4, MAP4K1, ANXA5, ERCC5, MAPK3, EPS8, SHC2, SIK2, VEGFD, DHX34, GSN, FBN3, EIF2B3, UBAC1, LGALS3, PDPK1, RXRA, PLSCR1, HSP90AB1, IRS2, HSPA8, LIMK1, PLXNA1, CMC4, UBE2D1, ADIRF, PLEKHO1, MPV17, PDK1, CCDC50, WAS, FKBP4, BCLAF1, PPP2R2A, KDR, NCK2, PNPLA2, SNX6, NRG1, RPS6KL1, ACP1, ADRM1, RBM41, TUBA1A, STEAP4, HNRNPF, CHEK1, PRCC, USP2, ALCAM, RIOK1, SH2B2, S100A9, TLR4, PRKAR1A, PSMD4, STAT5B, ANXA1, AKAP12, GTF2E1, HNF4A, EGFR, ABL2, MED21, UROD, HSP90AA1, VAPA, H3C10, FN1, PHC2, OIP5, CAV3, CSNK1D, KHSRP, NEDD8, FER, PRKCA, SNX4, TPD52L1, ZNF227, RIN2, ATP5F1C, SNX1, CCAR2, FHL2, KRT1, PPP2R2B, COASY, SRRM2, PRKCZ, RPS6, ATP2B4, E2F1, MUC1, BMX, LYN, TCL1A, CDC25B, BCAR3, SOCS4, NOS2, MAP1LC3A, RAF1, CDK6, ANKRD13A, RBPJ, GDA, CRK, GOT1, PHLPP2, CLTA, DFFA, PPP5C, UBB, VEGFA, CASP7, SP3, GRB10, LGALS1, CBR1, EPHB4, HNRNPK, SMS, PRKCI, XIAP, RASA1, SLC5A1, SOCS5, UFM1, PEX19, PIK3C2B, MAPT, RABGEF1, ELAVL1, CHUK, CMTM8, GPM6B, AIMP2, CALU, FSHR, TPM1, BTK, ONECUT1, NEDD4L, PTPRE, KIR3DL1, METTL1, JAK2, SYNE4, A2M, HCK, CD82, SH2D3A, RPS6KA6, CLIP3, PQBP1, AHNAK, RUSC2, CSNK2B, CTDP1, JMJD6, DUSP3, TERT, CCT2, ZFYVE28, CAV2, CDC37, FOS, RNF115, SYK, ATP2A2, HBEGF, SELENOP, SPCS2, RIN1, POLR2B, TCL1B, NRP1, PTPRR, BLK, MAPK14, ERBB2, MDH1, PDCD4, ATP6V0C, ARRB2, MDM2, ATIC, MYOD1, TXN, ERG28, POLR1B, GSTK1, MAPK8, TPI1, S100A11, RUVBL2, TCEA1, SP1, SRPK2, IRS4, CLNK, GRK2, CDK5, CCNH, EIF3B, SFN, FBXO38, BCL6, MAPK11, RIPK1, SGSM2, ARPC5, SLA, ZAP70, BAG1, KRT17, EPHA2, RPS6KA1, CKAP4, MNAT1, MTOR, ITGB3, PLD1, CDKN1A, VIM, ANKS1B, RPS6KA3, SOS1, NPEPPS, NCK1, UVSSA, PRKCB, DOK5, CCNB1, MICAL1, MATR3, XPO1, HSPD1, ABCG8, THRB, RAB3A, HNRNPA0, SHC1, MPP1, SMAD1, ALDOA, EEF1G, CD59, STAT1, SNX27, PDK3, SUPT5H, HSF1, CAVIN1, ARF6, MAP3K5, CDK9, MTCP1, DNAJA3, PTPN1, LMO4, H2AX, SPINDOC, NFATC1, KPNA1, MAPK8IP2, ACTA2, PTK2B, EPHB2, EGF, ATXN10, PAK1, UBE2V2, IRS1, CSE1L, SHB, SH2D1A, COXFA4L3, IGF1R, MFGE8, PTPRG, CTNNB1, ATP1B1, TUBB, APPL1, PRDX1, AP2A1, CTNNA1, CDK7, DNAJC4, UBC, TRIP10, HNRNPH1, APBA3, SETDB1, MTA1, MAP3K10, VEGFC, CUX1, PHLPP1, MAST1, EFNB1, ITGB4, CBL, SEC13, SRC, ESR1, RPS27A, APBB2, PTK2, GAB1, CCN2, PTPRC, ERBB4, GTF2H1, SLC25A3, GTF2H3, NR4A1, SCAMP3, ATP5F1B, SOCS1, CBLC, DPPA4, PTPRJ, POFUT1, MGARP, GRB7, MAPK8IP1, DOK2, H1-1, EP300, KCTD9, HEXIM1, YWHAQ, TP53, CTNND1, MYCBP, GRB14, TRAF4, SP4, EPN1, FES, EIF3H, TLR2, IKBKG, GLI1, NCBP1, CDH5, S1PR1, VAV3, CAV1, NFYA, PTGDS, PRKACA, GTF2E2, PXN, GAB2, HRAS, EIF4E, CTTN, NHERF1, CDK1, SMNDC1, HSD17B4, DOK4, THRA, RNF126, CDH1, COPS5, HDAC6, XPOT, GABARAPL2, LRRC59, AIP, LRSAM1, CHMP4A, ARF4, PDCD6IP, PDGFRB, VDR, PLCG1, ERCC3, CLEC3B, NDFIP2, DNAJA1, CRKL, CD2AP, NDN, ITGB1, MOB4, BCAR1, NHERF2, CUL1, PTK6, MCM7, MED24, PDGFB, PINX1, SPARCL1, HSPA1A, PTEN, SH2B1, UBASH3B, EGR1, ERBB3, PIK3R1, ICAM1, INPPL1, GSK3B, EEF2K, HSPA4, KAT2B, APP, OAZ1, FAH, ACTA1, PIK3R3, PCNA, EEF1A1, FKBP8, SNRPD2, MCC, CFL1, ZFP36L1, TUBA4A, AHSA1, APBB3, CCL14, STIP1, DDX60, SH3BGRL, APOA1, SMURF2, KRT14, URI1, CEBPZ, SLC9D1, AP2M1, CDK19, POLR2A, CCND1, BRCA1, RBX1, MASP1, SOCS3, CBLB, GTF2H5, SQSTM1, PABPC1, STAM2, ANKS1A, SH3GL2, CAMLG, PIK3C2A, IQGAP1, PTPRO, TRPV1, JAK1, NFKBIA, PNPLA3, SLC25A5, SHC3, VAV2, MAPKAPK5, COL18A1, TTC3, PTPN22, CDK4, ANXA2, BARX1, MAPKAP1, ERCC2, MET, SEC61A1, TJP1, PLCG2, MXD1, KRT6A, GRK5, KRTAP4-12, CEBPB, CDC42, MEGF6, NDFIP1, ROR1, ROS1, PIN4, TGM2, HSP90B1, TAF7, CDK2, CLTCL1, SH2B3, DNAJA2, H1-4, SH2D2A, CSNK2A1, PTPN23, CDCP1, ABI2, CD44, MAP3K12, HOXC10, TLN1, FYN, SNAP25, DOK6, MNMIP1, ABI1, HDAC2, VAV1, ETV6, KPNB1, RGS16, AKT2, CENPB, PEA15, PLD2, SYN1, EPS15, FASTKD4, AREG, CREBBP, UBASH3A, HCFC1, COL9A3, ETV1, STAT5A, SORBS2, CCNA2, FZD5, DNMT1, CEND1, TOM1L1, TMED2, RPS6KB1, AR, YAP1, SH3RF1, SPTBN4, RBM10, SH3KBP1, PRKAR1B, GTF2H4, EIF3F, CSK, HSPB1, TPT1, SAP30BP, MLST8, FLT4, APBB1, SPRR2A, MBP, ATP1A1, HNRNPU, DNAJC13, CLASRP, GRB2, AKT1, SOS2, PTPN11, UBL5, SNX2, YWHAZ, RARA, YBX1, OTUD7B, EPHB1, FBXW11, SRPK1, ATF7IP, STAT3, NFKB1, PTPN12, ANKRD13D, SKI, EIF3C, ERRFI1, CLK4, IRF8, PTPN6, STUB1, MAPKAPK2, DOCK4, LRIG1, MYO5A, LRP6, HSPA9, AHCYL2, RPLP1, ZNF746, ATXN2, S100A7, CALM3, NAPRT, ATP5PF, MAPK1, SH3BGRL3, PPP2R3A, PARN, HGS, UBE2I, UCHL1, PLCH1, TGFA, NCAM1, GTF2H2, CASP3, CIMAP1D, CNTN2, ALOX5, TRAF2, RNF181, POLDIP3, NUMBL, CYTH2, NUMB, ABL1, PTPRB, RICTOR, RAB7A, TNK2, KRT5, RASAL1, DCN, SPRY2, EMD, PRKDC, HSPA5, PKP2, TRIM29, HLA-DQA1, LYAR, NAMPT, RAP1GDS1, DCTN2, YWHAE, PDGFRA, SEC61B, TAB1, PTPRK, BTRC, PICALM, COPA, SLC3A2, MED28, OLFM1, CUL3, CISH, RPTOR, GAPDH, CASP1, DYNC1H1, PSMA7, PIK3R2, CDC25A, FLT1, EREG, HNRNPD, ANKRD13B, CAT, NEDD4, HDAC7, KCTD7, SLC9A1, DOK1, JUP, CSRP1, YES1, USP8
Column: 10549_2019_5380_MOESM2_ESM.xlsx-node_table_integrated-Unnamed_1
Caption: Supplementary material 2 (XLSX 53 kb) Suppl. Table S1. Molecular subtypes of TNBC cell lines. Suppl. Table S2. Node table in protein-protein interactions of AEE788 potential targets

Paper: PMC6797661
